Gene lists read by software from the paper's tables and supplementary files (Rummagene). Names were converted to human gene symbols, whatever the organism studied; row order is not kept.

Genes (144): H3C2 HSP90AA1 PTEN XPO1 LZTR1 ALK PTPN13 MDM4 EPS15 SOX21 SUZ12 FOXP1 CDKN1B SMAD4 RHOA SF3B1 NF1 EGFR EIF1AX AKT1 SPOP EHD2 CTNNB1 ZFHX3 KMT2C RHPN2 GATA1 STRN JAK1 ERBB2 NTRK1 MTOR RBFOX1 PREX2 MYO5A GRIN2A MAX MAP3K1 ARHGEF12 SPEN ERBB3 MECOM PTPRD FAT4 FGFR2 KMT2D BRAF RNF213 PRDM1 FGFR1 BAP1 KLF4 ABL2 MEN1 CDK12 IDH1 PIK3R1 ASXL1 ARID1A TBX3 NRAS FOXA1 USP6 BRD4 PDGFRB NCOR2 HOXC13 PMS2 KAT6A KDM6A FAT3 ZBTB16 CUL3 CDH1 CDKN2A MYH9 JAK2 MYH11 ETV5 ERG FAT1 APC LRP1B SALL4 MED12 SETD2 KRAS CUX1 U2AF1 SMAD2 CTCF NCOA1 RUNX1T1 KMT2A POLD1 HRAS TRIM24 EPAS1 AR CREBBP RUNX1 ERBB4 KAT6B ZNF429 CASP8 BRCA2 PLAG1 NONO ARID1B SMARCA1 PIK3CB CNOT3 ESR1 NUMA1 MAP2K4 CLTC RNF43 FBXW7 ELN EPHA3 RGS7 NIN PIK3CA CBFB FAM174B CACNA1D ZXDB HOXD13 NOTCH2 RB1 AKT3 TP53 DNMT3A NCOR1 DCAF12L2 CASZ1 DDX3X GNAS AFF3 GATA3 SMARCD1 BRCA1 ATM RANBP2
Column: datasheet1.xlsx-ST1-Supplementary_Table_1_BRCA_and_PRCA_cancer_driver_genes_from_intOGEn
Caption: Click here for additional data file

Genes (79): BRCA1 RUNX1 PTEN HSP90AA1 TP53 SMARCD1 PREX2 MEN1 NF1 CBFB SPEN ASXL1 ARID1B CDH1 LRP1B CDKN1B BAP1 ABL2 PTPRD NTRK1 KDM6A ERBB2 JAK2 KMT2C GATA1 ERBB4 MAX MYH11 NOTCH2 FAT1 MYH9 ERBB3 EGFR SALL4 SMAD2 MTOR KAT6B CLTC POLD1 FAT4 KRAS FBXW7 PIK3R1 HRAS MAP3K1 FAT3 DDX3X GNAS MAP2K4 CREBBP NCOR2 H3C2 BRCA2 USP6 SMAD4 RB1 FGFR2 AKT1 ARID1A PTPN13 EPAS1 NCOR1 FOXA1 ATM CASP8 RGS7 TBX3 BRAF CUX1 ALK SF3B1 KLF4 CDKN2A GATA3 CTCF ESR1 EPHA3 ZFHX3 PIK3CA
Column: datasheet1.xlsx-ST2-Unnamed_11; datasheet1.xlsx-ST4-Unnamed_11
Caption: Click here for additional data file

Genes (66): U2AF1 PRDM1 ZNF429 NCOR1 ERBB3 FAT3 KMT2A FOXA1 APC XPO1 PIK3CA RB1 CDK12 FOXP1 NCOR2 BRAF CTNNB1 IDH1 HRAS DNMT3A EIF1AX PIK3CB ALK MECOM NOTCH2 KDM6A PTEN ASXL1 AKT1 CNOT3 BRCA2 ERG ATM LZTR1 KAT6B USP6 SPEN SPOP CUL3 KMT2C ARID1A LRP1B PMS2 EPHA3 KAT6A SF3B1 SMAD4 SETD2 MYH11 MED12 CDKN1B DCAF12L2 FAT4 FGFR1 SUZ12 AR FAT1 RNF43 PTPRD SMARCA1 RHOA PREX2 ZFHX3 TP53 NRAS JAK1
Column: datasheet1.xlsx-ST3-Unnamed_11; datasheet1.xlsx-ST6-Unnamed_11
Caption: Click here for additional data file

Genes (80): TBX3 CTCF CDH1 FOXA1 ATM SPEN POLD1 HSP90AA1 EGFR LRP1B KAT6B BAP1 FAT3 NOTCH2 AKT1 FBXW7 CREBBP MAX FAT4 BRCA1 BRCA2 BRAF JAK2 PIK3R1 GATA3 ERBB4 MYH11 MAP2K4 ERBB2 ARID1A MTOR EPHA3 CLTC ARID1B CBFB PIK3CA CASP8 ASXL1 PTPN13 KMT2D FGFR2 ESR1 ZFHX3 CDKN1B SMARCD1 PTEN H3C2 GNAS NCOR2 SALL4 ALK TP53 KRAS RGS7 DDX3X PTPRD MAP3K1 ABL2 KDM6A USP6 CDKN2A KLF4 RB1 CUX1 SMAD2 MEN1 SF3B1 GATA1 SMAD4 ERBB3 FAT1 RUNX1 PREX2 NCOR1 EPAS1 KMT2C MYH9 HRAS NF1 NTRK1
Column: datasheet1.xlsx-ST4-Unnamed_20
Caption: Click here for additional data file

Genes (67): KMT2A XPO1 HRAS AKT1 IDH1 PTPRD PIK3CB ARID1A MYH11 ERG FOXA1 FOXP1 ERBB3 SETD2 CDKN1B U2AF1 CTNNB1 SF3B1 AR NRAS DNMT3A TP53 CNOT3 SMARCA1 PMS2 EIF1AX KAT6A KAT6B NOTCH2 MED12 SMAD4 ZNF429 SUZ12 ZFHX3 BRCA2 FAT1 FAT4 EPHA3 RHOA PRDM1 SPOP FGFR1 ALK KMT2C ATM ASXL1 MECOM SPEN LZTR1 NCOR1 NCOR2 RNF43 PREX2 BRAF RB1 KMT2D KDM6A PTEN PIK3CA LRP1B DCAF12L2 CDK12 FAT3 APC USP6 CUL3 JAK1
Column: datasheet1.xlsx-ST6-Unnamed_20
Caption: Click here for additional data file

Genes (73): ABCB1 ZNF423 CCNK DPYD ERBB3 CYP3A4 CBR3 CYP1A1 RNF8 EPHA5 CYP2B6 ATM TP53AIP1 IRS1 PIGB ABCC2 NOS1 BARD1 LRMDA ECT2L CYP2A6 FCGR3A CYP2C8 ERCC1 ERCC2 XRCC1 PIK3R2 NQO1 PERP TNFSF11 RBFOX1 E2F7 ESR1 CYP2C19 ABCG2 GSTP1 GNL3 TNFRSF11B VEGFA TP53 ERBB2 MDM4 FGFR4 CYP2D6 SLC22A16 PIK3R1 NQO2 ALDH3A1 ESR2 TUBB1 CYP19A1 EDN1 TOP2A HMMR RBX1 SOD2 CYP1B1 ABCC4 SLC29A1 CBR1 RRM1 RRAS2 PPP2R5D ALDH1A1 FCGR2A AKR1C3 UGT1A4 INSR FOXO1 SLCO1B1 NOS3 NCOA1 MAP4K4
Column: datasheet1.xlsx-ST8-Unnamed_1
Caption: Click here for additional data file

Genes (15): ABCC6 CYP4B1 TANC1 CHST3 PPARD NAT2 SPG7 ORM2 ATP7A PTGS2 VAC14 SULT1C4 VEGFA SLC10A2 DSE
Column: datasheet1.xlsx-ST9-Unnamed_1
Caption: Click here for additional data file

Genes (18): EGFR FGFR2 CACNA1D ERBB4 PIK3CA ESR1 HSP90AA1 EPHA3 PIK3R1 GRIN2A ERBB3 BRAF POLD1 AKT1 JAK2 MTOR ERBB2 PDGFRB
Column: datasheet1.xlsx-ST12-Supplementary_Table_12_Clinical_trials_related_to_breast_cancer_driver_proteins; datasheet1.xlsx-ST12-Unnamed_12; datasheet1.xlsx-ST12-Unnamed_13
Caption: Click here for additional data file

Genes (12): BRAF EPHA3 AR AKT3 FGFR1 PIK3CB ERBB3 BRD4 ALK PIK3CA AKT1 DNMT3A
Column: datasheet1.xlsx-ST13-Supplementary_Table_13_Clinical_trials_related_to_prostate_cancer_driver_proteins; datasheet1.xlsx-ST13-Unnamed_12; datasheet1.xlsx-ST13-Unnamed_13
Caption: Click here for additional data file

Genes (11): AKT1 BRAF TP53 PTEN BRCA1 EGFR PIK3CA BRCA2 ERBB4 ERBB2 CDKN2A
Column: datasheet1.xlsx-ST14-Unnamed_5
Caption: Click here for additional data file

Paper: PMC8072346
